Gene lists read by software from the paper's tables and supplementary files (Rummagene). Names were converted to human gene symbols, whatever the organism studied; row order is not kept.

Genes (14): ABO, ACSS2, BCL11B, CACNA1D, GALNT9, GRIK4, GRIP1, KCNQ3, LRRK2, MEGF10, MN1, PIGQ, PTPRN2, SCMH1
Column: 40364_2022_358_MOESM5_ESM.docx-0-Gene_Name
Caption: The presence of ITNKs did not appear to cause GVHD, as mentioned above (Fig. S**5**)  Additional file 5: Table S5. Whole genome sequencing analysis on predicted on- and off-target sites

Genes (727): A4GALT, ABCA2, ABTB2, ACBD7, ACTN1, ACY3, ADAM8, ADAMTS1, ADAMTS14, ADAMTS7, ADAMTSL3, ADAP1, ADCY4, ADCY6, ADGRG3, ADGRG5, ADSS1, AFAP1L1, AFAP1L2, AGAP3, AGRN, AHRR, AIFM2, AIFM3, AK4, AK8, ALCAM, ALDH3A2, ALDH3B1, ALDOC, ANKRD6, ANO7, ANXA8, ANXA8L1, APLN, APOBEC3B, APOC2, APOL4, ARAP3, ARHGAP9, ARHGEF17, ARHGEF39, ARHGEF4, ARHGEF40, ARK2C, ARMC5, ARPC4-TTLL3, ARRB1, ASIC1, ASL, ATF4, ATF5, ATP13A4, ATP1B1, ATP2C2, ATP8B4, B4GALNT1, BAHCC1, BAIAP2, BAIAP3, BCAN, BCL2L15, BCL2L2, BCL6, BEGAIN, BICDL2, BMP8B, BNIP3L, BOK, BRD2, BRICD5, BRME1, C10orf105, C1QTNF4, C1QTNF6, C1orf198, C20orf204, C3, CA6, CABLES1, CACFD1, CALHM1, CALHM3, CAMK1, CAPN12, CARD10, CARD19, CARD9, CARNS1, CATSPER1, CBFA2T3, CCDC141, CCDC188, CCDC50, CCDC74A, CCDC78, CCNB3, CCNJL, CCNL1, CCR3, CCR8, CD244, CD248, CD300C, CD300LB, CD63, CD72, CD8A, CD8B, CD8B2, CD9, CDC42EP4, CDCP1, CDH24, CDKN1A, CEBPB, CEL, CELSR3, CENPH, CENPS-CORT, CERCAM, CFAP119, CFAP20DC, CFAP45, CHAC1, CHD5, CHEK2, CHKA, CHMP4C, CHN2, CHRFAM7A, CHRNA5, CHRNA6, CHRNA7, CHTF18, CIDEB, CIMAP1C, CITED4, CKB, CLCN2, CLDN7, CLDN9, CLEC3B, CLIC3, CLIP2, CLNK, CMTM4, CNR2, COL18A1, COL4A4, COL9A2, COPZ2, COXFA4L2, CPAMD8, CPLX1, CPNE5, CPXM1, CRACR2B, CRTAM, CRYBG2, CSF2RB, CST3, CTAG2, CTNND1, CTPS2, CTSW, CXXC5, CYP1A1, CYP1B1, CYS1, DBN1, DDIT3, DDX3Y, DENND3, DENND6B, DIXDC1, DLG5, DLL1, DMTN, DNAH14, DNAJC5B, DNMT3B, DOCK5, DOK3, DOK7, DPF3, DPYSL2, DRAXIN, DSCAML1, DST, DUSP2, DUSP6, DYNAP, EFEMP2, EGR1, EIF3CL, ELOVL6, EME1, EMILIN1, ENG, ENO1, ENO2, ENPEP, ENTPD1, EPS8, EPS8L2, EPS8L3, ETV4, EVA1A, EVA1B, F12, F2RL3, FAM124B, FAM162A, FAM43A, FAM53C, FASLG, FAT3, FBXO24, FCER1G, FCGR3A, FER1L5, FES, FGD5, FGF11, FHL2, FKBP1B, FKBP9, FOS, FOSB, FOXB1, FSCN1, FUCA1, FUCA2, FUT1, FXYD2, G0S2, GAB1, GABARAPL1, GADD45B, GAL3ST2, GALE, GALNT6, GAS2L1, GAS2L3, GAS7, GBE1, GCSAML, GFOD1, GFY, GGH, GGT1, GGT5, GIPR, GJD3, GLI1, GLIS2, GMPR, GNA11, GOLGA8N, GOLGA8O, GOLGA8Q, GOLGA8R, GOLGA8S, GOLGA8T, GOLIM4, GPI, GPR35, GPR68, GRAMD4, GSE1, GSTM2, GSTP1, GSTT2B, H1-3, H1-5, HAVCR1, HAVCR2, HCAR1, HERPUD1, HES6, HEXIM1, HHEX, HIP1, HK2, HNF1B, HOMER2, HS6ST2, HSD11B1L, HSD3B7, HSFX2, HSH2D, HSPA1B, HSPA6, HSPB6, HSPG2, ICAM5, ID2, IER2, IER5, IER5L, IFITM10, IFITM2, IFNL1, IFRD1, IGDCC4, IGF1, IGFBP2, IGFBP7, IL18RAP, IL2RB, IL9R, INPP5F, IRAK1BP1, IRAK3, IRF5, ISYNA1, ITGA1, ITGA11, ITGAD, ITGAX, JAG1, JAG2, JUN, JUND, JUP, KCNQ5, KCP, KCTD11, KDELR3, KDM4B, KIAA1549, KIR2DL4, KISS1R, KIT, KLF10, KLF11, KLHL33, KLRB1, KLRC2, KLRC3, KLRC4, KLRC4-KLRK1, KLRF2, KLRK1, KRT17, KRT81, KRT86, LAT2, LATS2, LAYN, LDHA, LDHD, LGALS3, LHX1, LILRA2, LIMK1, LIMS2, LONRF2, LOXHD1, LOXL3, LOXL4, LRFN1, LRRC75B, LTC4S, LYL1, LYN, LYNX1, MACC1, MAFF, MAGEA9B, MAGEF1, MAMDC2, MAML3, MAP2K6, MAP3K21, MAP3K8, MAPK12, MBOAT7, MCF2L, MCTP1, MCTP2, MDC1, METRN, METRNL, MFSD6L, MGAT3, MIB1, MICALL2, MIOX, MISP3, MLC1, MMP15, MMP25, MMRN2, MNMIP1, MNX1, MPST, MPZL2, MPZL3, MSRA, MUC4, MXRA7, MYH10, MYO18B, MYO7A, MYRF, N4BP3, NAALADL1, NAV2, NCAM1, NCF4, NCR1, NCR2, NCR3, NCS1, NDFIP2, NDST1, NEB, NECTIN4, NELL2, NEUROG3, NINL, NME1-NME2, NOD2, NOG, NOL3, NOXA1, NQO1, NR1H3, NRARP, NREP, NRSN2, NSMF, NT5E, NT5M, NTRK1, NUDT8, NUP210L, NXPH4, ODAD1, OGFRL1, OLIG3, OPRL1, ORAI2, ORM2, OXCT2, P2RX1, P2RY1, P3H4, P4HA1, P4HA2, PALD1, PAQR6, PARD3B, PARVB, PAX2, PBLD, PCDH8, PCGF2, PCOLCE, PCTP, PDE4A, PDE6G, PDE8B, PDE9A, PDLIM7, PDXP, PEAK3, PECAM1, PFKFB4, PGAM1, PGBD1, PGF, PGK1, PHKA1, PHLDA2, PHLDB1, PIK3R6, PKP3, PLAU, PLCD3, PLCG2, PLCH1, PLCH2, PLCXD1, PLK2, PLOD1, PLXNB1, PLXNB2, PNMA5, POGLUT2, PON2, PPARD, PPFIA4, PPP1R13L, PPP1R26, PRAM1, PRF1, PRKCD, PRMT2IP, PROZ, PRSS57, PSEN2, PTCH2, PTGDR, PTGER1, PTGER3, PTGS1, PTH2, PTPN14, PTPRN2, PYGM, PYROXD2, QPRT, RAB13, RAB32, RAB34, RASD1, RASGRP4, RASSF1, RASSF4, RASSF8, RBPJ, RCN3, RCOR2, REDIC1, REPIN1, RET, RFX8, RGL3, RGPD1, RGS6, RGS9, RGS9BP, RHOB, RHOBTB2, RHOBTB3, RHOC, RIMKLA, RIN1, RLF, RNF130, RNF208, RPH3AL, RPS4Y2, RPS9, RRAD, RTKN, RTN2, RXRA, RYR1, S100P, SACK1A, SAMD14, SAPCD1, SAPCD2, SAXO4, SCARF1, SCMH1, SDK2, SEMA5B, SERPINA1, SERPINA11, SERPINB6, SERPINE1, SERPINE2, SERTAD1, SESTD1, SH2D1B, SH2D4A, SHROOM1, SIGLEC12, SIGLEC7, SLAMF7, SLC12A8, SLC14A2, SLC16A3, SLC17A9, SLC25A36, SLC27A3, SLC28A3, SLC29A1, SLC34A1, SLC37A1, SLC37A2, SLC46A1, SLC49A3, SLC9A5, SLF1, SLFN13, SLX4, SMAD5, SMAD6, SMIM10, SMIM24, SMIM35, SNAI1, SNX14, SOX4, SPACA9, SPAG4, SPECC1, SPI1, SPIN1, SPIN4, SPINK2, SPMIP11, SPNS3, SPRY1, SPRYD7, SRGAP3, SSH3, SSX2B, STAG3, STAP1, STARD8, STBD1, STS, STX1B, STYK1, SUOX, SYCE2, SYK, SYNGR1, SYTL2, SYTL3, TBXA2R, TCEA2, TEC, TENT5A, TESC, TEX30, TGFB1I1, TGM2, TGM5, TIE1, TIGD3, TIMD4, TIMP1, TIMP2, TIPARP, TKTL1, TLE1, TLE6, TLR4, TLR9, TM6SF1, TMEM107, TMEM158, TMEM198, TMEM225B, TMEM231, TMEM38A, TMPRSS13, TMT1A, TMX4, TNC, TNFRSF18, TNFRSF4, TNFSF4, TNNI2, TNNT3, TNS1, TNXB, TOR4A, TP73, TPCN1, TPO, TPSB2, TRA2B, TRIM47, TRIM54, TRIM7, TRIO, TSPAN2, TSPAN4, TSPYL2, TST, TTC38, TTLL10, TTLL7, TTYH3, TUBA3E, TUBB3, TYROBP, UBXN10, UGGT2, UNC93B1, VASH1, VAV3, VEGFA, VGF, VLDLR, VWA7, WDR41, WDR90, WHRN, WNT11, WNT9A, WSB1, WSCD1, XCL1, XCL2, ZBTB47, ZCCHC24, ZFHX3, ZFPM1, ZGRF1, ZMIZ1, ZMYND10, ZNF296, ZNF395, ZNF408, ZNF496, ZNF667, ZNF683, ZNF703, ZNF726, ZNF768, ZNF80, ZNF853, ZNF92, ZSCAN10, ZSCAN12, ZSCAN31, ZSCAN9
Column: 40364_2022_358_MOESM1_ESM.xlsx-Upregulated_DEGs-Table_S1_Upregulated_differential_expression_genes_DEGs_in_CD4_ITNKs_compared_to_CD4_T_cells_Log2FC_1_pvadj_0_05
Caption: ITNKs still expressed genes associated with TCR signaling, in general, they downregulated TCF7 and LEF**1**  Additional file 1: Table S1. Downregulated differential expression genes (DEGs) in CD4 ITNKs compared to CD4 T cells, |Log2FC| > 1, padj< 0.05

Genes (650): AARD, ABAT, ABCF2, ABCG2, ACE, ACSL6, ACTL10, ACTR3C, ACVR1, ADAM12, ADAMTS17, ADAT3, ADCY1, ADCY9, ADGRB2, ADGRE1, ADGRG2, ADTRP, AFF3, AHCYL2, AIM2, AK5, AKR1C3, ALDH1A1, ALDH4A1, ALDH5A1, ALG14, ALPK3, ALS2CL, AMIGO1, ANK1, ANK3, ANPEP, APOL3, AQP3, ARHGAP31, ARHGEF11, ARHGEF12, ARRDC5, ASB2, ASF1A, ATP1A3, ATP1A4, ATP6V0A1, ATP8A2, ATP9A, AUTS2, B3GALT2, B3GAT1, B4GALNT4, BATF, BCL2L14, BCL7A, BEX2, BEX3, BFSP2, BICDL1, BIRC3, BLVRA, BMP4, BRI3, BTLA, C1orf54, CA2, CACNA1I, CAMK1D, CAMSAP2, CAPN3, CAPN5, CARD6, CARMIL1, CBLN3, CCDC136, CCDC191, CCDC66, CCL17, CCL2, CCL22, CCL3, CCL3L1, CCL4, CCL4L2, CCNI2, CCR2, CCR4, CCR5, CCR6, CCR7, CD200, CD200R1, CD28, CD38, CD79A, CD80, CDC42BPB, CDK18, CDKN2B, CDO1, CEACAM1, CEBPD, CELF6, CEMP1, CERKL, CFAP44, CHDH, CHI3L2, CHN1, CHRNA9, CIMAP3, CKAP4, CLCN5, CLCN7, CLEC18A, CLEC7A, CLIC2, CLIC4, CLIC5, CLIC6, CMTM8, CNOT12, COL5A2, COL6A2, COL6A5, COLGALT2, CORO7-PAM16, CPNE2, CPVL, CREB3L3, CTIF, CTLA4, CTNS, CTSF, CTSL, CTTNBP2NL, CTU1, CUBN, CUX2, CXCL10, CXCL2, CXCL5, CXCL8, CXCL9, CXCR1, CXCR4, CXCR6, CYFIP1, CYP4V2, CYP7B1, DAB1, DACT1, DBH, DBNDD2, DDR1, DDX60, DENND2B, DENND2D, DHFR2, DHRS12, DHRS2, DMD, DNAI3, DNAI4, DNAJC30, DNAJC6, DRC2, DSE, DTX3, DTX3L, DUSP8, EBI3, EDARADD, EED, EGLN3, EHD3, EHD4, EIF4EBP3, ELOVL4, EMP1, ENPP2, ENPP6, EOMES, EPAS1, EPB41L2, EPB41L3, EPHA1, EPHB1, EPHX2, ETV7, EVC, EVC2, EXOC6B, EXOC8, F2RL1, FAAH, FAM120C, FAM13A, FAM167A, FAM171A1, FAM241B, FANK1, FBXO10, FBXO32, FCER2, FCGRT, FCMR, FCRL3, FGL2, FHIT, FHL1, FKBP11, FLVCR2, FMC1-LUC7L2, FMNL2, FOXP3, GABBR1, GAL3ST4, GALM, GALNS, GATM, GBP1, GBP4, GCA, GCNT2, GCNT4, GCSAM, GDAP1, GDE1, GGT7, GIMAP1, GIMAP1-GIMAP5, GIMAP4, GIMAP5, GIMAP7, GIPC1, GJA10, GJA3, GJB2, GJB6, GLB1L2, GLCE, GLDC, GLI2, GM2A, GNPDA1, GOLGA7B, GPA33, GPAT3, GPKOW, GPR183, GPR27, GPR63, GPRASP1, GPRASP3, GRAPL, GRN, GSDMB, GTF2IRD1, GZMH, GZMK, H1-0, H1-2, H2AC19, H2AC6, H2BC12, H2BC21, H2BC5, H4C8, H4C9, HCN2, HDAC11, HDDC2, HEMGN, HERC6, HIVEP3, HK3, HKDC1, HLA-DOA, HLA-DQB2, HLF, HOOK1, HPCAL4, HPGDS, HPSE, HS3ST1, HS3ST3B1, HSD11B1, HSD17B14, HSPBAP1, HSPE1-MOB4, HVCN1, HYLS1, IFI27, IFI44, IFI44L, IFNG, IFNLR1, IGFBP3, IGIP, IGSF11, IGSF3, IKZF3, IL10, IL13, IL15, IL17A, IL17F, IL17RB, IL17RE, IL1A, IL1R1, IL21, IL22, IL24, IL26, IL27RA, IL3RA, IL4, IL4I1, IL5, IL6R, IL6ST, ILDR2, INSL3, INSR, IPO4, IRS1, ITGA10, ITGA3, ITSN1, JAKMIP2, JDP2, JHY, KBTBD11, KCNA2, KCNH2, KCNK13, KCNMA1, KCNQ3, KIAA0408, KIF19, KLF3, KLHL29, KLHL3, KLRG1, KRT1, KRT72, KRT73, LACC1, LAG3, LAMP3, LANCL2, LARP4, LDLRAP1, LGALSL, LGMN, LGR6, LMTK3, LOXL1, LPAR3, LRIG1, LRP12, LRRC32, LRRC69, LRRN2, LTA, LTB, LY96, LZTFL1, MAF, MAGI3, MAOA, MAP1LC3A, MAP3K5, MAP4K3, MAP6, MAPK11, MATN4, MBOAT2, MCF2L2, MCOLN3, MED18, MEGF6, MEOX1, MMP23B, MMP9, MPP7, MRC2, MSC, MT1F, MTCL3, MX1, MYO5C, MYOF, NAP1L2, NBPF15, NBPF20, NBPF9, NCKAP1, NCKAP5L, NDRG2, NEFL, NEO1, NETO2, NEURL1B, NFIX, NICOL1, NMRK1, NOP2, NPAS2, NPC2, NPDC1, NPL, NR4A2, NRBP2, NRIP3, NRN1, NRP1, NTRK2, NUDT7, OAS1, OAS2, OBSCN, OCLN, OCRL, ODAPH, OGDH, OLAH, OLFM1, OR2I1, OSBP2, OTOF, PARD3, PARP9, PBXIP1, PCSK6, PDCD1, PDCD1LG2, PDCD2L, PDK2, PEDS1-UBE2V1, PEPD, PEX5L, PFKFB2, PGLYRP4, PHC1, PI4K2A, PICK1, PIK3IP1, PKIG, PLA2G4C, PLAAT4, PLAT, PLCL1, PLD1, PLD2, PLEK, PLEKHA1, PLEKHA5, PLEKHG3, PLS3, PLXDC1, PLXNA1, PNMA3, PNMA6A, PODXL2, POLB, POU2F2, PPARG, PPARGC1B, PPFIA3, PPM1K, PPP2R2B, PRDM11, PRG4, PRKCE, PROK2, PRR29, PRR5L, PRSS23, PRTFDC1, PRUNE2, PTGDR2, PTGIR, PTGIS, PTPN13, PTPRM, PTPRO, PTRH1, PXDC1, PYCR3, PYHIN1, PZP, RAB15, RAB3A, RASGRP3, RBM19, RBM47, RCAN2, RDH10, RELB, RELL2, RENBP, RIC3, RIMBP3C, RIPK2, ROBO3, RORC, RPP40, RRAGC, RRAGD, RRS1, RTN4R, S1PR5, SAMD9L, SAMHD1, SARDH, SCAMP5, SCPEP1, SEC11C, SECTM1, SEMA5A, SGSH, SH3BP5, SH3YL1, SHISA2, SIGLEC6, SIK1, SIM1, SIX3, SLC22A17, SLC25A4, SLC26A11, SLC26A4, SLC31A2, SLC35D2, SLC37A3, SLC38A6, SLC38A7, SLC41A2, SLC46A3, SLC5A10, SLC5A5, SLC6A9, SLC9A4, SLFN5, SMAD9, SMARCD3, SNPH, SNTA1, SNX16, SNX24, SORBS3, SPOCK1, SRD5A3, SS18L2, SSTR3, ST6GALNAC1, ST8SIA1, ST8SIA6, STAT1, STMN3, STON1, STON2, STRIP2, SULT1B1, SUSD4, SYDE2, SYT11, TAF4B, TBC1D4, TBXAS1, TCEAL4, TCEAL9, TCN1, TENM1, TGFBR3, THBS4, THY1, TIGIT, TIPE2, TJP3, TLDC2, TLR3, TMEM150A, TMEM178B, TMEM217, TMEM272, TMEM45B, TMEM63A, TMEM98, TMOD1, TMOD2, TNFAIP2, TNFAIP3, TNFRSF14, TNFRSF1A, TNFRSF25, TNFRSF9, TNFSF13B, TP53I11, TP53INP1, TRMT5, TRPC1, TRPS1, TSEN2, TSHR, TSHZ2, TSLIG3A, TSPAN13, TSPYL5, TTC22, TYMP, UBD, ULBP1, ULBP2, USP27X, USP46, UST, VILL, VIPR1, VSIG1, VSTM4, WDFY4, WDR19, WDR81, WDR97, WFDC1, WNT5B, XPNPEP2, ZACN, ZBED2, ZBTB7C, ZBTB9, ZC2HC1A, ZDHHC23, ZFP3, ZFTA, ZIC2, ZMAT1, ZNF101, ZNF234, ZNF239, ZNF287, ZNF33B, ZNF365, ZNF467, ZNF532, ZNF594, ZNF629, ZNF691
Column: 40364_2022_358_MOESM1_ESM.xlsx-Downregulated_DEGs-Table_S1_Downregulated_differential_expression_genes_DEGs_in_CD4_ITNKs_compared_to_CD4_T_cells_Log2FC_1_padj_0_05

Genes (30): BCL11B, CCR7, CD19, CD27, CD28, CD33, CD34, CD38, CD4, CD69, CD7, CD8A, CTLA4, ENTPD1, FUT4, GAPDH, ICOS, IL3RA, IL7R, ITGAX, KLRK1, LAMP1, NCAM1, NCR3, PECAM1, PTPRC, SELL, TIGIT, TNFRSF18, TNFRSF4
Column: 40364_2022_358_MOESM10_ESM.docx-0-Targets
Caption: study for fluorescence-activated cell sorting, flow cytometry and cellular stimulation are listed in Table S**10**  Additional file 10: Table S10. Antibodies and sgRNAs used in this study

Genes (1659): A2M, A4GALT, ABCC2, ABCD2, ABHD14A, ABI3BP, ABITRAM, ABLIM1, ABO, ABTB3, ACACB, ACADS, ACKR3, ACMSD, ACOT1, ACP3, ACP5, ACSL6, ACSM3, ACSS2, ACVR1C, ACY3, ADA, ADAD2, ADAM11, ADAM15, ADAM23, ADAMTS1, ADCY4, ADD2, ADGB, ADI1, ADIRF, ADK, ADM, ADM2, ADORA2A, ADPRM, ADSS1, AEBP1, AFAP1, AFAP1L1, AFF2, AGBL3, AGMAT, AIG1, AIPL1, AIRE, AK2, AK3, AK4, AK5, AK8, AKR1C2, AKR1C3, ALDH8A1, ALDOA, ALDOC, ALKBH5, ALKBH7, ALOX5, ALPK1, ALS2CL, AMH, AMPD3, ANAPC16, ANKEF1, ANKRD16, ANKRD22, ANKRD30BL, ANKRD37, ANKRD55, ANKRD6, ANKS6, ANKZF1, ANO1, ANO9, ANXA8, ANXA8L1, AP3B2, AP3S1, APBA1, APBA2, APC2, APLN, APOBEC3H, APOC2, APOL4, AQP1, ARG1, ARG2, ARHGAP10, ARHGAP29, ARHGAP32, ARHGEF10, ARHGEF11, ARHGEF17, ARHGEF25, ARHGEF33, ARHGEF4, ARHGEF40, ARHGEF7, ARID5B, ARK2C, ARL2BP, ARL4A, ARL4D, ARLN, ARMC12, ARPC4-TTLL3, ARRDC3, ARRDC4, ASB13, ASB9, ASIC1, ASIC3, ASNS, ASPA, ASPRV1, ASS1, ASXL3, ATF3, ATF4, ATF7IP2, ATG9B, ATP12A, ATP1B1, ATP23, ATP2C2, ATP5F1E, ATP5MG, ATP5MK, ATP5PD, ATP5PO, ATP6V1C2, ATP6V1E2, ATP7B, ATRNL1, ATXN7L2, AZIN2, B2M, B4GALNT1, B9D2, BAAT, BACE2, BACH2, BAG3, BAHCC1, BAIAP3, BATF3, BBS2, BCAT1, BCKDHB, BCL11B, BCL2L2-PABPN1, BCL6, BEGAIN, BEND5, BEST1, BEST4, BEX5, BFSP1, BGN, BHLHA15, BICDL2, BIN1, BNIP1, BNIP3, BNIP3L, BOK, BOLA2, BORCS8-MEF2B, BRD2, BRME1, BTF3, C10orf105, C11orf96, C12orf75, C18orf32, C19orf33, C1QBP, C1QTNF4, C1QTNF6, C1orf52, C20orf204, C2CD4D, C2orf72, C2orf81, C3orf18, C5orf58, C8G, C9orf43, C9orf72, CA6, CA9, CABP4, CACHD1, CACNA1C, CACNA1D, CACNA1F, CACNA1H, CACNA1I, CACNA2D2, CALCB, CALD1, CALHM1, CALHM3, CALHM6, CAMK4, CAMKK1, CAMLG, CAPS2, CARD19, CATSPER1, CAVIN1, CBR1, CCDC167, CCDC169, CCDC172, CCDC180, CCDC184, CCDC188, CCDC59, CCDC80, CCDC86, CCIN, CCL25, CCN1, CCNB1IP1, CCNB3, CCNG1, CCNL1, CCR3, CD248, CD27, CD274, CD28, CD33, CD3D, CD4, CD40, CD40LG, CD48, CD5, CD6, CD72, CD79B, CD8A, CD8B, CD8B2, CDC14B, CDC26, CDC42EP4, CDCA7, CDCA7L, CDH23, CDH9, CDKN2AIP, CDKN2D, CDNF, CDR2L, CEACAM21, CEL, CELSR3, CENPH, CENPS, CENPW, CERCAM, CERKL, CERS3, CES1, CES3, CES4A, CFAP20DC, CFAP298, CFAP36, CFAP45, CFAP53, CFAP68, CFAP92, CFAP95, CFAP96, CFAP97D2, CFB, CFP, CHAC1, CHCHD2, CHD5, CHDH, CHMP4C, CHPT1, CHRFAM7A, CHRM4, CHRNA6, CHRNA7, CHRNB1, CIB1, CIDEB, CIMAP2, CIMIP2A, CITED4, CKAP4, CKB, CLDN14, CLDN7, CLEC3B, CLK1, CLU, CLUL1, CLXN, CLYBL, CMA1, CMC4, CMSS1, CMTM4, CMTM7, CMTM8, CNBD2, CNIH1, CNIH3, COL11A1, COL12A1, COL15A1, COL18A1, COL1A1, COL1A2, COL3A1, COL5A1, COL7A1, COMMD10, COPS9, CORO1B, CORO7-PAM16, COTL1, COX16, COX7C, COXFA4L2, CPAMD8, CPLX1, CPN2, CPNE5, CR1, CR2, CRABP2, CRLF1, CRLF2, CRLS1, CRMP1, CRYBG3, CRYL1, CSGALNACT1, CSRNP1, CST3, CTAG2, CTAGE6, CTBS, CTH, CTLA4, CTSB, CTSL, CTXND1, CUEDC1, CUTA, CYB561, CYP1A1, CYP27B1, CYP3A7, CYP4F2, DACT1, DAPP1, DARS1, DCST2, DCT, DDIT3, DDIT4, DDN, DDT, DDX4, DDX43, DDX5, DENND6B, DEPP1, DES, DHDH, DHRS12, DHRS13, DHRS2, DIP2C, DIXDC1, DNAH10, DNAH11, DNAH14, DNAH17, DNAH6, DNAI2, DNAJB1, DNAJB13, DNAJB9, DNAJC12, DNAJC19, DNAJC5B, DOK3, DOK7, DPCD, DPEP2, DPH5, DPP10, DPP4, DQX1, DRC5, DRD2, DSC2, DSCAML1, DTD1, DUSP1, DUSP16, DUSP3, DUSP6, DUSP8, DYNAP, EAF2, EBPL, ECH1, ECSCR, EEF1A1, EEF1B2, EEF1G, EEF2, EEIG1, EFEMP2, EFHD1, EGFL6, EGFR, EGLN1, EGLN3, EGR1, EID1, EID3, EIF1, EIF3E, EIF3H, EIF3L, EIF4A2, EIF4A3, EIF4E3, EIF4EBP3, ELFN2, ELL3, EMX1, EMX2, ENO1, ENO2, ENPP2, EPB41L3, EPC1, EPHA4, EPHB4, EPHX1, EPHX2, EPN2, EPS8L2, EPS8L3, ERN1, ERO1A, ERP27, ERVMER34-1, ETFB, EVA1C, EXOC3L1, EZHIP, F12, F2RL3, F5, F8, FAAH2, FAH, FAM110C, FAM114A1, FAM117B, FAM124B, FAM13A, FAM153A, FAM156B, FAM162A, FAM178B, FAM184A, FAM234A, FAM47E, FAM53C, FAM90A1, FAP, FAT1, FAU, FBLN1, FBLN5, FBLN7, FBXL16, FBXL8, FBXO24, FBXW9, FCRL1, FER1L5, FGD5, FGF11, FGFR1, FHIT, FHL2, FLNB, FMN1, FNDC4, FOS, FOSB, FOSL1, FOSL2, FOXJ1, FOXP3, FPGT-TNNI3K, FRMD4B, FRY, FSD1, FUCA2, FUT1, FXYD2, G0S2, GABRR2, GAD1, GADD45A, GADD45B, GADD45G, GAL3ST2, GAL3ST4, GALC, GALNT12, GALNT13, GALNT18, GALNT8, GAMT, GAPDH, GAPDHS, GARIN4, GAS6, GBE1, GCFC2, GCG, GCHFR, GDF15, GDPD5, GET1, GFY, GGA2, GGACT, GGCT, GGH, GINS2, GK, GKAP1, GLA, GLIPR1L1, GLIS2, GLP1R, GLUL, GLYAT, GNA11, GNG10, GOLGA8A, GOLGA8O, GPC2, GPER1, GPI, GPR146, GPR150, GPR160, GPR183, GPR19, GPR3, GPR83, GPR85, GPSM1, GPT2, GPX7, GRAP, GRB10, GRIN2D, GRK3, GRK5, GRPEL2, GSTK1, GTF3A, GTSF1, GUK1, GYPC, H1-2, H1-3, H1-4, H1-5, H2AC17, H2AC19, H2AC25, H2AC4, H2BC13, H2BC14, H3-3B, H3C1, H3C13, H3C7, H4C11, H4C15, HAAO, HBEGF, HDAC4, HDHD5, HEBP2, HEMGN, HEMK1, HERPUD1, HES1, HES6, HESX1, HEXIM1, HHIPL1, HHLA2, HILPDA, HK2, HLA-DPA1, HLA-DPB1, HLA-E, HLF, HMBS, HNF1B, HNRNPA1, HOMER2, HOMER3, HOOK1, HORMAD2, HPCAL1, HPDL, HPRT1, HRH1, HS6ST2, HSBP1, HSBP1L1, HSD11B1L, HSD17B6, HSD17B8, HSD3B7, HSF2BP, HSF4, HSFX3, HSPA1B, HSPA5, HSPE1, HTATIP2, HYDIN, ICAM2, ICAM4, ICAM5, ICOSLG, ID1, IDH2, IDNK, IER2, IFI27, IFIT2, IFIT3, IFITM1, IFITM5, IFNGR2, IFNL1, IFRD1, IFT20, IFT38, IFT57, IGBP1, IGDCC4, IGF1, IGFBP2, IGFBP3, IGFBP4, IGFBP6, IGLL1, IL10RA, IL12A, IL17RB, IL1A, IL2, IL21, IL22, IL23A, IL32, IL36A, IL3RA, IL6R, IL7R, IL9R, IMMP2L, IMPDH2, INAFM2, INCA1, INF2, INPP4B, INPP5A, INSIG2, IRAK1BP1, IRF4, IRF5, IRGM, IRS1, IRS2, IRX3, IRX5, ISCA1, ISG15, ISG20, ISM1, ISY1-RAB43, ISYNA1, ITGA11, ITGA6, ITGB4, ITIH3, ITPRID1, IZUMO4, JAKMIP3, JAM3, JMJD7, JPT1, JSRP1, JTB, JUN, JUNB, JUND, JUP, KATNBL1, KAZALD1, KAZN, KCNC3, KCNH3, KCNK1, KCNN3, KCNQ1, KCNQ4, KCP, KCTD12, KCTD15, KDM4B, KDM4C, KEL, KGD4, KIAA0040, KIF1A, KIF25, KIF9, KISS1R, KLF11, KLF2, KLF4, KLF6, KLF8, KLF9, KLHDC8B, KLHL11, KLHL15, KLHL29, KLHL32, KLK1, KLRB1, KNDC1, KRT18, KRT7, KRT81, KTI12, LAMA3, LAMA4, LAMB2, LAYN, LCN15, LDHA, LDHB, LDHD, LGALS3, LGALS3BP, LHB, LHFPL5, LHPP, LIAT1, LIME1, LIMS2, LINGO3, LMNTD2, LMTK3, LNX1, LOC102724023, LONRF2, LOXHD1, LOXL1, LOXL4, LPAR2, LPCAT2, LPGAT1, LRATD2, LRP1, LRRC23, LRRC34, LRRC63, LRRC70, LTBP4, LTK, LUM, LY86, LYL1, LYNX1, LYRM9, LZTS3, M1AP, MACROD1, MACROH2A2, MAFF, MAGEA9B, MAGEF1, MAL, MAMDC2, MAOA, MAP1LC3B, MAP2K6, MAP3K21, MAPK12, MAPK8IP1, MAPRE3, MATCAP1, MBOAT1, MCAM, MCF2L, MCMDC2, MCUB, MDP1, MEAK7, MED10, MED30, MEI1, MEIS2, MEIS3, METTL27, MFAP5, MFSD6L, MGMT, MICALL2, MID1, MID2, MIF, MIIP, MISP3, MMEL1, MMP11, MMP15, MMP2, MMP25, MMP7, MMRN2, MNMIP1, MNX1, MPI, MPP7, MRPL28, MRPL48, MRPL54, MS4A15, MT1G, MTFP1, MTHFD1L, MTHFS, MTMR11, MTX2, MUC1, MUC20, MUC4, MX2, MXI1, MYADM, MYB, MYC, MYH13, MYLIP, MYO18B, MYO3B, MYOF, MYOM1, MYRF, MZB1, MZT1, MZT2A, MZT2B, N4BP3, NACA, NANOS2, NAPSA, NAV2, NBPF10, NCBP2AS2, NCF2, NCF4, NCK2, NCKIPSD, NCOR2, NDRG1, NDRG3, NDST1, NDUFA2, NDUFB4, NDUFB6, NDUFB8, NDUFC2, NDUFC2-KCTD14, NDUFS5, NEB, NECTIN4, NEFL, NEIL2, NEK3, NEU4, NEURL1, NEUROG3, NFATC1, NFKBIZ, NHLRC4, NHP2, NHSL2, NIM1K, NINJ1, NINL, NIPAL4, NKD1, NKD2, NLGN2, NLRP6, NMB, NME2, NME4, NOD1, NOD2, NOG, NOL3, NOP53, NOP56, NOS3, NOSIP, NPBWR1, NPIPA5, NPTX1, NQO1, NR2F6, NR3C2, NREP, NRP1, NRP2, NSMCE1, NSMF, NT5DC1, NT5E, NT5M, NTSR1, NUP210L, NUP62CL, NUPR2, NXNL2, NXPH4, OARD1, OAZ1, ODAD1, ODAD4, ODC1, OLIG1, OLR1, OPN1SW, OPRL1, OR10A6, OR10G2, OR14L1, OR1C1, OR2AG2, OR2H2, OR2L3, OR4E1, OR52N4, OR56B2, OR5A2, OR5T2, ORM1, ORM2, OSBP2, OSGIN1, OSR2, OTUB2, OTUD1, OTUD7A, OVGP1, OXCT2, OXNAD1, P2RX1, P2RX5, P3H3, P4HA1, P4HA2, P4HB, PABPC1L2A, PABPC4, PACSIN3, PADI4, PAGE2B, PAGE5, PALM2AKAP2, PAPPA, PARD3B, PARP16, PARP3, PATL2, PAX2, PAX3, PAX5, PBX4, PCBP3, PCBP4, PCDH8, PCGF2, PCGF6, PCLAF, PCMTD2, PCNA, PCP2, PCSK5, PDE4B, PDE4D, PDE6G, PDE8B, PDE9A, PDGFB, PDIA5, PDK1, PDLIM1, PDRG1, PECR, PELI1, PELI2, PELI3, PERP, PEX7, PFDN4, PFKFB4, PFKP, PGAM1, PGAP1, PGF, PGGHG, PGK1, PGM1, PGM5, PHF10, PHF19, PHGDH, PHKA1, PHLDA2, PHPT1, PI4K2B, PIAS2, PIEZO2, PIH1D1, PIK3IP1, PIK3R6, PIM1, PIMREG, PJVK, PKDREJ, PKHD1, PKIG, PKP2, PLAC8, PLAU, PLCL1, PLD6, PLEKHB1, PLEKHG1, PLEKHH2, PLEKHN1, PLK2, PLK3, PLTP, PLXNB2, PMAIP1, PMCH, PMEL, PNMA5, PNMT, PNPLA4, PNRC1, POLE4, POLI, POLR1D, POLR2H, POLR2J, POMC, PPA1, PPFIA4, PPFIBP2, PPIA, PPP1R13L, PPP1R15A, PPP1R15B, PPP1R1C, PPP1R26, PPP1R3B, PPP1R3G, PRDX2, PRDX4, PRELP, PRKCD, PRKG2, PRKRA, PRKRIP1, PRL, PRNP, PROZ, PRR29, PRR5, PRR7, PRRX1, PRSS12, PRSS16, PRSS21, PSAT1, PSMA2, PSMA8, PSMB8, PTCD1, PTCH2, PTGDR2, PTGDS, PTGER1, PTGS1, PTH2, PTK6, PTP4A3, PTPN14, PTPN20, PTPRF, PTPRN2, PTPRO, PTS, PTX3, PUS7, PXDC1, PXN, PXYLP1, PYCR1, PYGM, PYROXD2, PYURF, QPRT, R3HDM4, RAB11FIP5, RAB17, RAB20, RAB34, RAB6B, RABGGTB, RACK1, RADX, RALB, RAP1GAP2, RAPGEF3, RAPH1, RASA3, RASD1, RASGRP2, RASGRP4, RASIP1, RASL11A, RASL11B, RASSF1, RBAK-RBAKDN, RBKS, RBM14-RBM4, RBM3, RBM33, RBM38, RBM44, RCAN3, RCN3, RCOR2, REDIC1, RELN, REM2, REPIN1, RERE, RET, RETREG1, RFLNB, RGL3, RGL4, RGPD1, RGPD3, RGS1, RGS2, RGS9, RGS9BP, RHOB, RHPN1, RIDA, RIMKLA, RIN1, RIOX2, RIPOR2, RLF, RMND5B, RNASET2, RNF103-CHMP3, RNF112, RNF139, RNF141, RNF144B, RNF208, RNF212, RNF227, RNF32, RNF39, ROPN1L, RPH3AL, RPL10, RPL10A, RPL11, RPL12, RPL13, RPL13A, RPL14, RPL15, RPL18, RPL18A, RPL19, RPL21, RPL22, RPL22L1, RPL23, RPL23A, RPL24, RPL26, RPL27, RPL27A, RPL29, RPL3, RPL30, RPL31, RPL32, RPL34, RPL35A, RPL36, RPL36A, RPL37, RPL37A, RPL39, RPL4, RPL41, RPL5, RPL6, RPL7, RPL7A, RPL8, RPLP0, RPLP1, RPLP2, RPRM, RPRML, RPS10, RPS11, RPS12, RPS13, RPS14, RPS15, RPS15A, RPS16, RPS18, RPS19, RPS2, RPS20, RPS21, RPS23, RPS24, RPS25, RPS26, RPS27, RPS27A, RPS28, RPS29, RPS3, RPS3A, RPS4X, RPS4Y2, RPS5, RPS6, RPS7, RPS8, RPSA, RPTOR, RRAGB, RSL24D1, RSRP1, RUNX1, RYR1, S100A10, S100A2, S100A3, S100A4, S100A5, S100A6, S100P, S100Z, S1PR1, SACK1A, SAMD4A, SASH1, SAT1, SATB1, SAXO4, SBDS, SCARF2, SCD, SCGB1A1, SCMH1, SDC2, SDCBP2, SDHAF3, SDK2, SEC11A, SEC31B, SEC61B, SECTM1, SELL, SELP, SEMA3B, SEMA5B, SEMA6D, SERINC4, SERINC5, SERPINA1, SERPINA10, SERPINA11, SERPINB6, SERPINE1, SERPINE2, SERTAD1, SESN3, SETD7, SETD9, SF3B5, SFN, SFXN4, SH2D4A, SH2D4B, SH3D19, SHISAL1, SHISAL2A, SHMT2, SHROOM1, SIGLEC12, SIK1, SINHCAF, SIRAL2, SIT1, SIVA1, SLC14A2, SLC16A3, SLC16A5, SLC18A2, SLC22A25, SLC25A3, SLC25A33, SLC25A34, SLC25A36, SLC25A37, SLC28A3, SLC2A1, SLC2A9, SLC34A1, SLC35F3, SLC3A2, SLC40A1, SLC46A1, SLC4A5, SLC50A1, SLC66A3, SLC6A17, SLC6A8, SLC6A9, SMAD6, SMC1B, SMDT1, SMIM1, SMIM10, SMIM11, SMIM20, SMIM24, SMIM26, SMIM35, SMPD3, SMTNL1, SMYD3, SNAI1, SNAI2, SNCG, SNED1, SNN, SNPH, SNRPB, SOCS3, SOD1, SORD, SORL1, SOS1, SOWAHD, SOX18, SOX4, SPAG4, SPARC, SPATA17, SPATA24, SPATA3, SPDYE17, SPDYE4, SPEF2, SPI1, SPINT2, SPMIP1, SPMIP11, SPMIP6, SPNS3, SPOCK2, SPON2, SPP1, SPRY1, SPTBN5, SREBF1, SRPX, SRSF3, SRSF5, SRSF6, SRSF7, SRXN1, SSBP2, SSBP4, SSR4, SSX2, SSX2B, STAG3, STC2, STK24, STN1, STPG4, STRADB, STX16, STXBP2, SUCLG2, SULF2, SULT1A1, SUN1, SUSD3, SV2A, SVIL, SYCE2, SYDE2, SYNGR2, SYNGR4, SYT16, TAC4, TACR2, TAFA2, TAGLN, TAGLN2, TALDO1, TBL1Y, TBX10, TBX6, TC2N, TCAF2, TCEA2, TCEA3, TCF7, TCF7L2, TENM4, TERT, TEX12, TF, TFDP1, TGFBI, TGM1, TGM2, TGM4, TGM5, THAP4, THEM4, THEM5, THEMIS, THOC3, TIFA, TIGD1, TIGD3, TIMP1, TIPARP, TKT, TLE6, TLR2, TLX2, TMC3, TMC5, TMEM123, TMEM147, TMEM14B, TMEM14C, TMEM169, TMEM204, TMEM225B, TMEM230, TMEM38A, TMEM59L, TMEM74B, TMIE, TMIGD2, TMPRSS13, TMPRSS6, TMSB10, TMSB4X, TMX4, TNFAIP3, TNFRSF10A, TNFRSF10D, TNFRSF11A, TNFRSF13B, TNFRSF4, TNFRSF8, TNFSF12-TNFSF13, TNFSF8, TNK1, TNNI2, TNNT3, TNR, TNS1, TOB1, TOMM20, TOMM7, TOP1MT, TP53TG3D, TP63, TPCN1, TPI1, TPK1, TPO, TPRG1, TPSB2, TPT1, TRA2B, TRABD2A, TRADD, TRAPPC6A, TRAT1, TREML2, TRIB1, TRIB3, TRIM47, TRIM7, TRIT1, TRPC1, TRPM5, TSC22D3, TSPAN18, TSPAN2, TSPAN7, TSPO, TSPYL2, TSSK6, TSTD1, TTC9, TTR, TTYH2, TUBB2A, TUBB2B, TUBB3, TUBB4A, TUFT1, TWF1, TXN, TXNDC12, TXNIP, U2AF1, UBA52, UBASH3A, UBC, UBE2D4, UBE2E1, UBE2E2, UBE2S, UBXN11, UFM1, UPP1, UQCR11, UROC1, USP35, VDAC1, VDAC2, VDR, VEGFA, VLDLR, VPS33B, VSIG1, VSIR, VWA1, VWDE, WARS1, WDFY4, WDR27, WDR45B, WDR54, WFDC3, WHRN, WNT1, WNT10B, WNT5B, WNT8B, WNT9A, WSB1, WT1, XTBD1, YEATS2, YPEL4, YPEL5, YRDC, ZBED4, ZC3H12D, ZDHHC9, ZFAND2A, ZFAND5, ZFYVE9, ZG16B, ZMYND12, ZNF205, ZNF296, ZNF311, ZNF34, ZNF394, ZNF395, ZNF460, ZNF593, ZNF622, ZNF667, ZNF703, ZNF837, ZNF92, ZNHIT1, ZP1, ZPBP2, ZSCAN10, ZSCAN25, ZSWIM5, ZYG11B
Column: 40364_2022_358_MOESM3_ESM.xlsx-Upregulated_DEGs-Table_S3_Upregulated_differential_expression_genes_DEGs_in_ITNKs_compared_to_NK_cells_Log2FC_1_pval_0_05
Caption: investigate the ITNK gene expression signature, we conducted bulk RNA-seq analysis of T cells (CD**3**)  Additional file 3: Table S3. Upregulated differential expression genes (DEGs) in ITNKs compared to NK cells, |Log2FC| > 1, pval< 0.05

Paper: PMC8943975 (part 1 of 2)
